Paper: PMC12876155
Source: Rummagene, which extracts columns of genes from supplementary tables. Genes are given as human symbols even where the study used another organism, and not in the table's order.

Column: Table1.docx-0-Hub_protein
Genes (9): BCL2 STAT3 TP53 CASP3 JUN HIF1A HSP90AA1 AKT1 IL6
